Paper: PMC9285643
Gene lists read by software from the paper's tables and supplementary files (Rummagene). Names were converted to human gene symbols, whatever the organism studied; row order is not kept.

Column: v1.xml-Table_1-Gene_name
Genes (7): LCE1C LCE3B LCE3C LCE3D LCE3E SPRR2D SPRR2G
